Source: Rummagene, which extracts columns of genes from supplementary tables. Genes are given as human symbols even where the study used another organism, and not in the table's order.

Genes (17): MMP10, MMP12, MMP13, MMP14, MMP15, MMP16, MMP17, MMP2, MMP20, MMP23B, MMP24, MMP26, MMP28, MMP3, MMP7, MMP8, MMP9
Column: ar572.nxml--MMP
Caption: they have the combined ability to degrade all the components of the ECM (Table **1**)  Matrix metalloproteinases (MMPs) and their substratesMMP-1MMP-2MMP-3MMP-7MMP-8MMP-9MMP-10MMP-11MMP-12MMP-13MMP-14MMP-15MMP-16MMP-17MMP-18MMP-19MMP-20MMP-21MMP-22 (MMP-27)MMP-23MMP-24MMP-25MMP-26MMP-28

Paper: PMC3240148
